Paper: PMC7974552 (part 1 of 3)
Source: Rummagene, which extracts columns of genes from supplementary tables. Genes are given as human symbols even where the study used another organism, and not in the table's order.

Column: mmc2.xlsx-Cluster_enriched_gene_list-Unnamed_0
Caption: cluster and average expression value of genes that differentiated these clusters are shown in **Table S2**  Table S2. Gene expression patterns in different clusters of the first analysis, related to Figures 1, 2, 3B, and 4 Sheet 1: Number of cells per cluster of the first five samples. Sheet 2: Number of cells per cluster in the second analysis; Sheet 3: Average expression levels of various genes in clusters of the first analysis. Sheet 4: Signaling network generated using cluster 11 enriched genes
Genes (1714): SLC25A25 CTSL S100A1 BARD1 NFIB RPL35A SMC2 DDX3X PTPRG DEK ROPN1 DDX46 ETS2 MUC1 CYB5R3 H3-3B ETS1 APOL3 RIMKLB UPP1 IFITM2 TMBIM6 ABCF1 PICALM RPS17 GAS6 PLEKHF2 SRF SFPQ NDUFV2 RASEF NRP1 RPS15A PPP1R10 ELF3 LSM7 TXN CDKN3 MBNL1 IFI16 HMGB1 TM4SF18 RAMP2 ANKRD29 MT1X RANBP1 NOP53 S100A16 GPX3 LY6E CISD2 RPL32 CAVIN2 MXD3 SOD3 SOD2 SQLE SERP1 GADD45A AMFR MCAM CAV1 SLC38A2 PAWR SLFN5 OVOL1 MYL12B PSIP1 SUMO2 TSTD1 BOLA3 MGLL SOD1 SPTBN1 CEBPD NEDD4L MAP1LC3A TMEM88 FAM162B TMCC3 CTNNAL1 CHURC1 SOX7 BST2 BARX2 PODXL H3-3A AGR2 MIS18BP1 JCAD MMAB ADRB2 C1orf54 PRIM1 ALDH1A3 TSPYL1 ATP5ME FRMD3 CIAO2A MECOM TBC1D9 MEOX1 RCAN1 PA2G4 CPNE8 MZT1 GIPC2 CXCL2 DYNLT2B KLF4 ATRX CD59 TBX3 RTN3 FIS1 DNAJB9 LRRC32 GLUL YWHAG LUM ATF3 SPON2 MT-CO2 KRT18 RACGAP1 NCALD COL1A1 ROPN1B RFC3 AAK1 TGFBR2 CAMK2D TINAGL1 CCND1 ERBB3 RPL12 NEURL1B SMC1A CDC42BPA PRKDC FKBP9 ADM5 DDX17 UBXN1 SCPEP1 PTPRM PBK DUSP1 CNRIP1 SMIM22 PPP1CA BRD2 PGK1 FHL1 BZW1 MT1E SNRPD1 PSME1 HSBP1L1 SASH1 PHLDA2 CAPNS1 TK1 KIAA0040 NRP2 PRRX1 SFRP2 IL32 ACTA2 GNAI1 H2AZ1 GBP2 IGF1 CYBA IFIT1 CARD19 STAC2 CAVIN3 RPL37A SPDL1 FAM107B CREB3L4 MRPL11 PLIN2 IGFBP2 DHCR24 PPARG ITM2B ADIRF CRACR2B FTL TSPAN4 HTRA1 GGH ITPRID2 RPL26L1 CREM GMFG SLC38A1 GFUS FGF7 HELLS HPCAL1 NUDT1 SEC62 NFKBIA DMKN DHX36 SH3BGRL3 CCL2 TFF3 S100A6 ADM LMF2 FABP5 HSPA5 PRCP N4BP2L2 MRPL34 DNAJB1 RNF11 SAA1 PSME2 DUSP5 S1PR1 KRT8 BTG3 SNRPG SYCE1L JAG2 LSM8 TOB1 TCEAL1 IFT172 SGK1 TPD52 ABLIM1 EMC9 TUBA1C NUCLEOLIN TMEM204 GATA3 CCL19 GCSH SLC3A2 TAF15 CTSH VAMP5 NDUFS6 TIMP1 SMIM30 LRP1 HNMT APLP2 HSPG2 TRIB1 ITPR1 IDH2 SYNM UBE2J1 CDH1 MIA PPA2 FXYD6 HES4 ENSA HES1 RGS5 IQGAP3 DHFR CYP1B1 UACA NUSAP1 PRKAR1A HMGB3 GJA4 PDZK1IP1 CAMK2N1 DCXR TMEM134 EHF PIP TMED2 H2AJ TCF4 IER2 OAT RPL8 PREX2 ARPC5 SRSF4 COL4A1 SSBP1 CITED4 GAPDH FLI1 LMNA KRT15 PIGR RHOC IFITM3 PSAP HLA-DRB1 ANKRD28 NPC2 KPNA2 SLC44A1 RARRES1 H1-0 BRI3 ADAM15 CEBPB ADGRF5 SRGN MXI1 EIF2S2 BGN POMP RPL9 KIT YWHAH MSN HLA-DQA1 COL15A1 PARD6B PERP FAM107A RERE RABAC1 CA3 SCP2 KCNK6 ELOVL5 PDE2A CLIC2 GINS2 STEAP4 LYPD3 ASS1 LSM3 PHACTR4 RPL39 JAG1 TNS1 A2M ZDHHC12 RPS24 ARGLU1 UQCRQ DNPH1 ZEB1 TGFBR3 LDLR DAD1 TANK RGS16 NPM1 CKAP2 CSRP2 SARAF SET FAM13C EGFL7 PAICS MX1 OAF SNAI1 GATA2 MGST2 CYGB SNCG CCAR1 LBH ITGB3BP ARF4 DBF4 BCL3 ITPR2 CDKN1A PSMB3 RRAS ARHGAP29 CCL28 H1-10 ISG15 CCT8 RUNX1T1 IRX2 SRSF5 KTN1 SCGB1D2 ITGA1 BNIP3L PTGES3 TXNIP ADGRL4 NME1 DYNLL1 SPRY1 MEOX2 ANP32B CSNK1D BBOX1 TMEM255B FXYD5 FNIP2 RALGAPA2 FKBP1A PDCD5 SRRM1 SEC22B ZNF593 CRBN BEX3 ERBB2 NAP1L1 EEF1B2 SLC2A1 ECSCR TIMM10 EIF5A ATP5MJ DDR1 ARL6IP1 MRPL57 TKT ECHDC2 MEF2A CLEC2B PLPP3 MIDN TRA2A MYBPC1 OCIAD2 COMMD4 GMPR HLA-F TOP2A CKS1B RRM2 CLU CRABP2 GTSE1 TMEM107 ACTN4 HSPA8 NSA2 SNRNP27 BCL7C AOPEP LEPR STING1 DBI XPO1 EIF4EBP1 SH3BGRL FRMD4B YWHAB SEC14L1 AP1S2 DYNC1LI2 JPT1 RPL14 RPA1 EFNA1 PET100 CALM1 CLIC5 COX4I1 GUCY1A2 DUSP10 CRIP2 TSPAN13 MAT2A BTG2 NHERF1 HSPA1B RAB18 AP2B1 IGFBP3 CD320 PLK2 TRA2B HLA-DPB1 ITM2A SOCS3 FTH1 XBP1 GPR146 PRDX4 MLEC INTS6 VAV3 SSNA1 LIPH XAB2 LSM5 SPARC PRNP CSTB LIFR SCGB2A2 RRM1 CPE GYPC SSRP1 DHRS3 SEPTIN7 VKORC1 ATP1B1 COXFA4L2 SMS RGS3 SNRPB2 CENPA TUBA1B NDUFA6 PSMB9 ERRFI1 PRRG4 AKR1B1 CLEC3B COX20 SLC25A37 RPL11 COL3A1 AIF1L ZC3H14 MMP7 RPL7A LIMA1 SOX9 CAPN2 SYTL2 KCTD12 CMTM8 SMCO4 SHISA5 CHST12 FLNA CBX5 SWAP70 GTF3A TPM3 RAN SCGB3A1 AREG MAGED2 MEF2C HIGD2A PCSK5 HSPE1 LCN2 ITIH5 CENPF ANGPT2 PTTG1 MACROH2A1 TNMD S100A10 RPS27L C2CD4B TRPS1 ADCY4 ITPKC TOMM7 CCDC80 GIMAP4 SOX4 PMAIP1 EMCN H2AC20 PCM1 RBMS1 KLF2 HLA-E ENO1 ACKR1 ATP5IF1 TRIB2 FOSL2 NDUFV1 NRN1 MRPS15 CLIC1 FLOT1 CHI3L1 GPRC5B RPS23 CPM ID1 PTPN12 LEPROT RPLP1 NAMPT ACTG1 NUAK1 OAZ1 FKBP4 RBM17 PDLIM2 MAP3K8 ECT2 KRT16 MDK EEF2 UCP2 NR4A2 TFPI TOR1AIP2 NAA38 PSMD14 RBBP4 ITGAE MESP1 SNORC EZR FXYD1 KRT5 MT2A NTN4 PLPP1 RACK1 PDGFRB RABEP1 PTMA SERTAD1 ATP1B3 HEBP2 DDT ISYNA1 PAXX CD93 TCEAL4 PGAM1 RBP7 SPARCL1 SRI ALDH7A1 TPGS2 NHERF2 LTF CNBP LPL MGP HDAC2 SMIM10 CXADR CHPT1 ACTG2 GNG11 MLPH SERINC2 LTC4S GIMAP6 UTRN RBM25 RSRP1 RPS18 CX3CL1 LPCAT2 RPS28 RPL36A TMPO EGR1 FGGY UBE2H CXCL12 CXCR4 THBS4 CYYR1 REEP6 KRT7 LDB2 HECW2 TSPAN8 RPS3A LBR MYCT1 POLE4 PGP AUTS2 HLA-DRA ARL4C CACYBP HMGN2 GSTO1 IL3RA APOD FLNB TYMS NCOA7 SLC2A3 ASAH1 CALD1 PAIP2 ZG16B XRCC5 IL13RA1 PRMT1 CAPZA2 JUNB C1S LAMA4 THSD4 MAP2K3 CENPK IL33 YPEL2 ALCAM RNASE1 PSMC3 CPNE2 CALR RBP1 BATF CENPW ATP5MC1 DDX5 SOX17 CD74 FDCSP EDN1 S100A11 SH3BP5 HEG1 LURAP1L HNRNPA2B1 KRT14 VSIR PTP4A1 RPL13A CD151 PDLIM1 CAV2 ACTB DUT COXFA4 ANP32E GLUD1 RAD21 FAM167B PLVAP CD46 IRX3 FOXP1 NECTIN2 SELENOK SKP1 KANK2 C11orf96 FILIP1 GALNT6 FEZ2 CRYAB CMTM7 MTHFD2 GSTM3 OAZ2 SGO1 MCM7 S100B H4C3 APP PPDPF ID4 IER5 RNF145 LNX1 RDX ASF1B GSN CD14 VAT1 YBX3 JUN COX7A1 BLVRB HNRNPD PHACTR2 COL18A1 SQSTM1 CALCRL KANK3 UBL5 TMEM59 LMCD1 AQP7 NFKBIZ NDFIP1 PLAC9 RPL6 COL1A2 EMC10 SUZ12 KRT17 TFDP1 UGDH ATP5MF SHE TNFRSF1B PCLAF IFI27 SELENOF ARPC1B COXFA4L3 TIMP3 PXN SERPINE2 ZWINT CCDC85B B4GALT1 EMP2 SAT1 MTUS1 SERBP1 HNRNPR CA4 PNKD GABARAPL2 MARCKSL1 OLFML2A CDT1 RSRC1 PRRC2C RPN2 SELE MMADHC BANF1 MRPS11 EEF1A1 VAMP2 SELENOM TIMP4 MIS18A ANXA3 COX4I2 TPI1 CMSS1 RPL26 MICOS10 CTNNB1 ANP32A GARRE1 THSD7A PLAT CD40 ADAM10 SP100 TACSTD2 ATF4 PRC1 C1orf115 ENPP2 S100A9 PLS3 NEK10 MT-CYB TSC22D2 TROAP KIF5B NDUFS8 DAB2 TFAP2A SUSD6 RPL13 EPAS1 HSPB1 CD36 CLDN11 HLA-B RBMX TMEM258 STC2 MTCH2 CDK1 MAP1LC3B SNRPA1 ECI1 HBP1 EGR3 RAB5A ACTN1 TTC3 RGS10 SBDS ZFYVE21 PFKFB3 MYADM FABP4 PDGFA G0S2 ENY2 FSTL1 PTPRB RPL29 LGALS1 ELK3 MT-CO3 PTN ICAM2 CNN3 ACTL6A ECE1 NDUFAB1 UBC BEX2 NR4A1 RNF24 EIF1 REX1BD DNAJA1 PPIC SDC4 PCNA SP110 RPS12 KRT10 RBMS3 TMSB4X ZFP36L1 RHOB SPINT1 TPM4 ELF5 HLA-DQB1 RGS2 DTYMK HDGFL3 TMEM176B HNRNPA1 CYC1 TNFRSF10D HMG20B GDI2 GLRX5 ADAMTS1 CLIC4 HSD17B12 BTNL9 AK3 CD81 CAP1 GJA1 RPS6 ID3 TSPAN14 DNAJC9 ZFP36L2 MORF4L1 CCNB1 CD63 MDH1 CXCL16 CMIP GPIHBP1 CRK PRDX2 PRSS8 C5orf46 BUB3 DNMT1 MFGE8 UBL7 NTRK2 EFHD1 TUBB4B APLNR MYL9 VWF HMGN1 FYN EFCAB14 PBX1 HLA-DMB HSPD1 EPS8 EHD2 TPX2 HERPUD1 COX6B1 ATAD2 ENG ISG20 ELAPOR1 CRIP1 COPS9 DUSP23 AKIRIN1 DPM2 TCIM MT1G CDC37 RPL35 BAG1 PPT1 ATP6V1G1 TMEM160 CKS2 PRLR MYO6 PDIA6 VDAC1 ABCD3 PHF19 SNRPF CDR2 ANAPC11 RPL10A DIPK2B CFD NDUFA5 CDH13 SH3YL1 ACADSB BIRC5 TMEM165 CSRP1 RPS15 COX17 B2M KRT81 RAB11FIP1 RER1 RPS4X IL1R1 STOM CREBRF SFRP1 ATP5MC2 ZFAND5 LDHB CHMP5 HINT1 HNRNPM TGIF1 CCT5 ADISSP MYB PPP1R15A DYNLT1 TPT1 SNRNP25 MRPL51 PKIB POLR2L PLP2 MYC CENPU CD47 CENPE SLC39A6 EBP ACTR3B SUB1 TNFSF12 TCEAL3 SHISA2 IRF2BP2 WNK1 RAMP3 VDAC3 ACAP2 PSMD7 HSPH1 CARD8 TMEM106C PXMP2 ITGB8 ARHGEF15 SOX18 EMC4 S100A14 PEBP1 GPRC5A PPP1R1B PLCG2 MT-ND1 ITGB1 PCDH17 SLC34A2 EMP1 H2AZ2 DOCK9 BLOC1S1 TMSB10 MALL GUCY1A1 KRTCAP3 IGFBP4 SREK1IP1 HLA-DPA1 SUMO1 GIMAP7 ECRG4 RGCC CRABP1 ANXA2 SCGB2A1 HMGN3 CDC42EP5 JUND MIF RHOBTB3 TSHZ2 KIF22 UBE2S DEGS2 CEP15 LSM2 BHLHE40 VWA1 GSTP1 POLD2 ERF EPHX1 CD99 SYNE2 COX5B CD300LG SLC25A3 CALM3 TPD52L1 COL6A2 AKAP19 CRIPT DDIT4 ERBB4 TJP1 IFIT3 IGFBP5 PRDX1 BCAP29 CLDN5 MUCL1 SLC25A6 RPL28 CEMIP2 SKA2 CXCL13 RPL17 CLDN3 WASF2 ATP5MC3 RGL2 LHFPL6 EGLN1 JAM2 COX8A HMGB2 TECR PSMA4 IL20RA FOS ETNK1 ZNF385D HLA-A CD44 TMEM14C PGF BAX MGST1 ANAPC15 RUNX1 CCN1 CDC42 RPS2 FZD4 NR3C1 CCNA2 SNRPB C12orf75 ERP29 FOSB PPIA KDR ADD3 RHOV DYNC2I2 PPP2R2A CENPM FXYD3 NDUFB3 COX6A1 REEP5 RPS7 SBSPON RPL3 TAGLN2 NASP ERH SCARB1 ANKRD36C SELENOW KLF6 AQP1 SLC12A2 VEGFC VMP1 APOE BIRC3 ARPC2 EMP3 WEE1 VAMP3 TNFRSF12A CYSTM1 NOTCH4 PHLDA1 ASPM AZGP1 COL6A3 RAB27B CARHSP1 SMC3 KLF5 MCTP1 MAST4 CDH5 PPM1G RTL8C SEMA3G ATP1A1 NENF RASA4 ATP6V0E1 SYAP1 TALDO1 MRPL52 GIMAP1 CAPZB PFN1 CLDN1 AHNAK PPP3CA CCDC14 APEX1 ZC3HAV1 CFL1 NINJ1 TSPO BCL2 RPS9 RPL19 STOML2 HSD17B11 RPL7 HIGD1B SPTSSA ARRDC3 ZFP36 ANXA1 DEPDC1 HACD3 LGALS3 SPDEF TUBB FTO SLC25A5 MUC15 PTP4A2 MORF4L2 AK5 BIK KLF10 COMMD6 SRP14 YBX1 RUNDC3B UBB MYEF2 HLA-C MYL6 THBS1 HOXB7 LSM4 PCOLCE DCN MT-ND3 JUP PCBD1 UQCRC1 SVIL ASAP1 TMEM273 RPL18A TAT CD79B HSPA1A GNAI2 SLC4A7 NDRG2 CPEB4 CLTA KRT6B PI3 SNRK NFIA CRIM1 MRTFB SERPINB6 NID1 LAPTM4B TPM1 NUPR1 FDPS USP1 LIMS1 RPL37 IGFBP7 PROM1 HOXD8 MAL2 RBM47 MKI67 VIM PPP1R14A CUTA TFAP2C KIF20B LIMS2 ASH1L PALMD PPP1R12A BAMBI PABPC1 CCDC34 LPP MYL12A SKAP2 KLK5 MMRN2 PDK4 ARID1B LTBP4 DYNLRB1 DDAH2 GNAQ SHROOM3 RSU1 MAD2L1 CMTM6 ASPH TSC22D1 LIF LARP7 NDUFB1 RPS27A PTPRF NUCB2 PSMB8 RARRES2 IFT25 RPL36 CSNK1A1 NQO1 UGCG CCN2 RAPGEF3 PTGDS TNFSF10 SERINC3 SRPX CD9 FAM133B MAFF ID2 PEG10 SEZ6L2 OLFM1 AGR3 CA12 MT-CO1 MYEOV CD55 ESR1 CD34 UBE2T ARHGAP18 BCAM SIVA1 FMO2 CYB5A VAMP8 FAM241A RPS19 RPS21 SLFN11 CDKN1C DPYSL2 MGST3 VCAM1 HOOK2 NUCKS1 NHSL3 PPA1 BTG1 MEAF6 SMIM26 TAGLN AR NDUFC2 ABCB1 EBNA1BP2 FBLN1 HMGN5 ANPEP INSIG1 GNG5 GGCT INSR SAP30 GLYATL2 CTSK LITAF CDC20 RAB13 AP2S1 DLC1 HLA-DMA SYNPO2 FN1 ZNG1E TPM2 RHOJ ATP5PF KRT19 SHMT2 FOLR1 ZEB2 DIO2 CALCOCO2 HHEX THBD CABP1 TSPAN2 ARHGDIB IRF1 CXCL14 NEK2 CLDN7 MIDEAS COX5A MAP3K20 PECAM1 TUBA1A LIMCH1 DNAJB4 ABCD4 TACC1 KMT2E FILIP1L HP1BP3 UQCC2 CST3 MSX1 COX7B COL4A2 METAP2 RFLNB RHOA ATP5F1D S100A4 WFDC2 RHEB FKBP3 MZT2A DUSP6 PIK3R3 FAM110D DSTN MCL1 TIE1 FAM43A CCDC50 RAC1 RND3 CD24 IFITM1 IL6ST PTP4A3 HYAL2 PRP4K SMIM14 NDUFB11 TNFAIP2 SON HBEGF PRXL2A HEY1 PIH1D1 CAVIN1 SERPINH1 ARL2BP PPP1CC PMP22 CTSC WSB1 CKLF OGFRL1 PRDX3 ERG PLPP2 TSPAN7 ARL5B ABLIM3 GSTO2 PLSCR4 TLE4 LMNB1 VAPA IFI27L2 AFF3 RPS5 SERPING1 CLEC14A UBE2D3 RPL34 CCL8 PSMA7 BORCS7 LAMC1 FOXA1 LRRC26 GASK1B UQCR10 UQCRH RAB25 CEP68 RPLP0 ITGAV ACVRL1 NDRG1 CRYBG3 TMED3 SYNPO GOLIM4 CBX3 PLAAT3 TMA7 RPS14 SAP18 ARL4A LAPTM4A STARD10 RPS3 FAM3B IGF2BP2 RPL10 MYH9 VOPP1 MARCKS BSPRY FBP1 CLDN4 GBP4 LPAR6 CARD16 IMPDH2 RPA3 NOTCH3 RAB5C KRT23 TMEM109 NEBL SERPINF1 SERTAD3 CAMK1 LRRFIP1 ESAM FERMT2 C1orf21 SPINT2 IFRD1 STMN1 TMEM47 ZC3H12A CAPG RBBP7 CSF2RB APOLD1 FCGRT CCNL1 PAFAH1B3 TM4SF1 COX6C VTCN1 HEXIM1 ANKRD30A CISD3 CALM2 EPCAM BAG3 RPS26 GFOD1 NEDD8 SNX3 GMNN DKC1 SEC11A UFC1 NICOL1 NDUFAF8 ABCA1 SF3B1 HMMR SAC3D1 TSC22D3 KDM6B MAP3K1 GUK1 SMAGP PKIG GABRP MAPK3 C21orf58 LUZP1 ANXA5 SLPI YEATS4 SLC25A1 CALML5 RPL31 CENPX DLGAP5 EXOSC8 ARID5B SELP NONO GPR160 AQP5 TFF1 TSPAN15 SPC25 KCNMA1 IFI6 IER3 ESD LMO2 TMBIM4 TRAF4 CENPH ATOSA ROBO4 FLT1 YPEL5 STC1 ATP5MG AKR1C3 AFMID RASD1 SDCBP DEPP1 UBE2C SCUBE2 CHMP4B TMEM54 NOP10 CHCHD2 CCNB2 IFI44L SMC4 EID1 RPL41 NR2F2 MZT2B TIMP2 GADD45B NNMT CHI3L2 H2AC6 MYO1B FBL MYLK ANAPC5 HNRNPA0 CD164 ITGA6 SELENOS LY96 EBF1 SLC40A1 INPP4B IRF6 RAD51C PNRC1 DCTN3 SPATS2L DSP CSRNP1 MXRA7 FBLN2 YIF1B TUFM ZFAND6 RFC1 HADH SAA2 HMGA1 PKM CAT LAP3 CCL14 HSP90AA1 SRP9 CEP55 ILF3 PHB1 ABHD17A EFNB2 SYPL1 ADAMTS9 NPDC1 ARL2

Column: mmc3.xlsx-cluster_N0_marker_genes-Unnamed_0
Caption: (value in cluster/value in all other clusters combined) and p values are provided in **Table S3**  Table S3. Gene expression patterns in different clusters of the second analysis, related to Figure 4Fold change in expression and p values in a given cluster compared to average expression in rest of the clusters combined is given
Genes (222): CD248 APOD S100A13 GAS1 TIMP1 SELENOP FBN1 CD74 PDGFRA ADD3 ABI3BP IGFBP6 PTGES CD99 PRNP COL1A1 PDGFRB LAMC1 MYH9 EMP3 ADAMTS5 ITIH5 ANXA2 BICC1 LGALS3BP ABCA8 SLC25A5 CHRDL1 CFD OAF FN1 TSPAN15 ATP5MC2 GSN TMEM176B GLT8D2 THY1 C1S RARRES2 PLTP NDN HES4 CXCL14 COL14A1 PLAC9 S100A10 LAMA4 NOVA1 OGN SVEP1 FBLN5 CERCAM DCLK1 SOD3 GAPDH CD302 ADM ADAM33 MXRA7 LRP1 SAT1 LUM CCN2 MFAP4 CPE CST3 NAMPT GPC3 EFEMP2 NID1 NUCB1 SGCE CPQ ARL6IP5 LAPTM4A MGST2 TPM1 FHL1 TM4SF18 FGF7 FGFR1 ECM2 FBLN1 HTRA3 SDC2 SRPX LTBP4 GPNMB GLT8D1 C3 SLIT3 TPD52L1 PHLDA2 PDGFRL COPZ2 MMP2 OLFML1 TCIM PLBD1 CXCL2 TM4SF1 CYBRD1 BIN1 ABCA10 LIMA1 MFAP5 COL6A1 KTN1 PAM BASP1 EBF1 EFNA1 SVIP FXYD1 PSAP TIMP2 PDLIM2 ISLR KDELR3 PRRX1 PDGFD SPON2 CRACR2B TGFBR3 TIMP3 S100A4 SH3D19 RBPJ ZFHX4 FNDC3B S100A6 CFH RNH1 RBP7 HTRA1 CTSK MRC2 THBS2 FTL TENT5A PLD3 VEGFD CTSF COL6A3 PLPP2 ABCA9 SMOC2 IGFBP4 DCN SORBS2 EPHX1 TSPAN4 TSPAN13 ADH1B ITGA6 VIM C1R ITM2B ITM2A CYB5R3 PRELP IGF1 COL6A2 CD44 FKBP9 EZR TPPP3 FSTL1 SERPINF1 ANGPTL2 ALDH1A1 LSP1 SERPING1 CXCL12 AXL FBLN2 COLEC12 SCGB3A1 LAMA2 JUNB RPS7 SFRP2 COL3A1 CRIP2 VKORC1 LHFPL6 TMEM176A PLAGL1 DPT COL5A1 ATP6AP2 RCN3 GPX8 SYNGR2 VAMP8 EFEMP1 CD63 ANGPTL1 COL1A2 CCDC80 PMP22 OLFML3 PCOLCE PLPP3 CD81 SSPN CTSL MXRA8 TNXB KRT18 ACTN4 AREG ABCA6 VCAN OCIAD2 CELF2 SESN3 COL5A2 AEBP1 PPIB MMP23B RECK

Column: mmc3.xlsx-cluster_N1_marker_genes-Unnamed_0
Genes (118): MAFB VAMP8 TCF7L2 PLPP3 PDGFRA EFNA1 CXCL12 CAV1 SELENOP SCGB3A1 IGFBP6 ADH5 XBP1 MMP2 OCIAD2 APOD PRNP TFPI TMEM176B LRRFIP1 HES4 UTRN KRT18 IGF1 APOE SH3KBP1 DBI FLNB JUN PLAGL1 ARHGAP29 IFI27L2 DCN BOC SPON2 MXRA5 DTWD1 MDK RARRES2 RASD1 CFH PRRX1 LUM VCAN SFRP2 CD302 HLA-B COLEC12 NR2F1 BCAM AREG SEC11C EZR TUBA1A SORBS2 SGCE MXRA8 NDN SRPX TSPAN15 CRIM1 ITM2C TSPAN13 CRACR2B FBLN1 FOS TPD52L1 RBP7 ZBTB20 CXCL2 LHFPL6 PLXDC1 LRP1 SERPINE2 DPT ZFHX4 TPM1 HTRA1 VIM CLU FXYD1 SRSF7 ELOVL5 LSP1 RBMS3 SERPINF1 CD9 INTS6 NFIA CRYAB TIMP1 KTN1 TMEM98 MYO6 EDNRB ADD3 SERPING1 PTGDS CLEC11A CALD1 CTSK PMP22 CPE NENF TIMP2 TM4SF1 IFI27 FUS RAMP2 GOLIM4 TMEM176A CRIP2 EPAS1 CRISPLD2 SPRY1 CD74 C1S PDLIM5

Column: mmc3.xlsx-cluster_N2_marker_genes-Unnamed_0
Genes (129): KLF6 ID3 IGFBP5 COXFA4L3 IER3 DPYSL2 MYL9 NEDD4L VIM CXCL14 EFHD1 IGFBP6 CDH1 EZR SERPING1 ELF3 SPARC RAB27B JUND IFI16 TIMP2 SHROOM3 FXYD1 PKIB TAGLN SERPINF1 LY6E ERBB4 S100A4 GATA3 STARD10 PLEKHF2 GSN ALCAM VAMP5 IFI27 RAMP2 CXCL12 XBP1 IGFBP7 HMGN1 UGDH GPX3 SLC39A6 TFAP2A SYTL2 RASEF IFITM3 ANKRD30A TGFBR2 TCF4 PPDPF DSP CLDN4 MAL2 DAB2 PRLR TRPS1 CRYAB BCL3 IFITM2 S100A14 RGCC SDC4 MFGE8 FOXA1 RBM47 CAVIN1 RAB11FIP1 CEBPD CAVIN3 BAMBI TSHZ2 SFRP1 LGALS1 GNG11 CALD1 COX7A1 FSTL1 RARRES2 TPM2 TIMP3 CFD CSNK1A1 ELOVL5 COL1A1 AZGP1 DCN FABP5 AFF3 CD74 CPE BTG2 COL6A2 TCIM CD81 TNFRSF12A CAV2 TUBA1A ITM2A CCDC80 APOE ATF3 SPRY1 PLAC9 HLA-B GYPC HLA-A VMP1 PLPP1 TXNIP CAV1 SPARCL1 SAT1 LGALS3 PTP4A2 WEE1 TBX3 FABP4 KRT18 MAFF STC2 AREG LHFPL6 RUNX1 SLC38A1 BATF IER5 APOD

Column: mmc3.xlsx-cluster_N3_marker_genes-Unnamed_0
Genes (236): TXNIP NFIA RPS2 IGFBP6 ITM2A ZBTB20 TUBA1B TPM4 ARHGAP29 SPARC ACTB RPS14 RPLP0 PPA1 ARPC2 TMSB10 RPS18 CD63 RPSA LHFPL6 SELENOM CXCL14 RPL13A SLC12A2 PIP COX7A1 TAGLN TFPI AHNAK CALD1 HSPA8 RACK1 RPL30 ID3 CCDC80 KLF4 EGR1 PRKAR1A FUS PTMS IFITM3 EPAS1 SLC40A1 IGFBP7 DDX3X ITM2B RPL8 RPS3 UBB EIF3E BST2 NPC2 ID2 TIMP1 NBL1 RPL18 TMSB4X EIF4G2 ACTR2 HINT1 ANXA2 PSAP RPL36 HSP90B1 IGFBP5 CALR GAPDH SOD1 PLAC9 RPL10A CALM1 RPS7 RPL35 DNAJA1 HSPA5 SELENOW UBC IFI27 SERPING1 HNRNPA2B1 RAB5C RAMP2 HSPB1 LIMCH1 SOCS3 IFITM2 IGFBP2 RPL13 CHMP5 ECE1 RBP7 B2M ACTR3B TACC1 TIMP2 ITGB1 RPS6 RPL3 TPM1 RPL41 SH3BGRL MCL1 RASL10A GSN EIF1 RPL29 COX4I1 RPS3A RPL6 SPARCL1 HLA-E LAPTM4A RPS21 EMP2 APLP2 ROPN1B DNAJB1 RHOB LIMA1 RPS15 FABP5 SEC62 GLUL RPS4X S100A1 COL1A1 RPL10 RPL11 EID1 LGALS1 DHRS7 RPL12 SEC11A CAV1 LRRFIP1 HLA-A RPS27A RPL35A SRP14 RPS5 CRABP1 PPP1R15A CST3 RSL1D1 WSB1 BRD2 IL6ST RPL7 RPS23 UQCRH CFD GNG11 CALML5 RPL32 MARCKS SFRP1 SCGB2A2 MAGED2 CDC42 FSTL1 CAPZB ADIRF RPS29 RARRES2 MYL12A PDK4 MYEOV PPIC CYSTM1 HNRNPH1 DUSP1 CPE RPL19 TCF4 SCGB3A1 TCIM RPL18A SPRY1 ROPN1 BNIP3L GABARAPL2 CD74 DDX5 TGFBR2 COL6A2 SRI C1orf21 PDLIM1 STOM S100A10 CD81 MYL9 RPS19 RPL34 CCN1 RPS28 CAVIN3 SERINC1 RPL37A GYPC CXCL12 SLC25A6 SNORC APOD RPS13 TIMP3 FXYD1 ATP5MC2 S100A4 RPL39 RPS9 CNN3 GNAI2 VAMP5 VIM GPX3 SH3BGRL3 RPLP2 SDCBP RPS12 MORF4L1 RHOA TMBIM4 DCN NOVA1 IGFBP4 RPL14 CD99 PMP22 PTP4A2 EEF1B2 RPL15 RPS15A PLPP1 TPM2 NNMT

Column: mmc3.xlsx-cluster_N4_marker_genes-Unnamed_0
Genes (104): FOLR1 ENO1 GNG11 FXYD1 SAA2 TIMP3 KIT TXNIP MMP7 VIM CLDN7 RARRES2 FTH1 EPAS1 MT2A MGP CLDN4 IGFBP5 PMP22 NDRG2 CXCL2 XBP1 KRT19 GSN NOVA1 IFITM2 PROM1 APOD RBP7 FABP5 GABRP SERPINF1 SLC25A37 MFGE8 HSPB1 CPE PDK4 CST3 CLDN3 CMTM7 SPARCL1 LHFPL6 EPCAM ALDH1A3 FABP4 CXCL12 SFRP1 IFI27 CCDC80 IGFBP6 SAA1 KRT15 S100A4 CXCL14 IGFBP4 SERPING1 KRT7 KRTCAP3 EID1 SPRY1 TFPI CD99 PIGR CD24 TIMP1 CXCL16 SOCS3 ANXA1 TACSTD2 PLAC9 EHF RARRES1 ARL4C TMEM176B ELF5 SLPI CAV1 RAMP2 TCF4 IGFBP7 CCL28 PRSS23 SEC62 TM4SF18 CFD SOX9 KRT23 S100A1 LGALS1 S100B ITM2A VAMP5 CRYAB DCN SPARC LTF TAGLN COL1A1 TIMP2 IL6ST CITED4 PLPP2 BST2 SLC40A1

Column: mmc3.xlsx-cluster_N5_marker_genes-Unnamed_0
Genes (280): SPTLC2 ETS1 NOVA1 B2M DPYSL2 ABHD17A SEMA3G PICALM THBS1 LDB2 AP1S2 CEBPB ISG15 RPS3 RPL34 MYL12B MGP FABP5 IFITM2 GPX3 UBE2L6 RPS9 AQP7 FMO2 FADS3 RASIP1 EFHD1 EEF1A1 PML MGLL TMSB10 OAT CAPG FAM241A VWF HLA-DRB1 XBP1 CA4 GNAI1 CD93 EPAS1 XAF1 RGCC PLPP1 GPIHBP1 MGST2 PALMD RPL13 ENG SOCS2 GNG11 FKBP1A WARS1 CFD RBP7 MT-ND3 MGAT1 SP100 POMP JCAD ICAM2 BST2 HNMT TSPAN15 AIF1L NAA38 PHLDA2 SFRP1 GLUL PEBP1 CD320 TJP1 CD74 SGK1 TACC1 FXYD5 ADGRF5 CD36 ATP5PF CLDN5 RPS3A A2M PLAAT3 TIMP1 PLS3 RDX RPL29 RAMP3 TCF4 CD59 RAMP2 KANK3 YWHAH BRI3 RARRES2 DNASE1L3 CXCL2 FLT1 HLA-E RPSA MYL6 SSPN LPL SEC14L1 CTNNBIP1 CD44 IFI27 RPS2 LMCD1 HLA-A PLAT TMEM176B PLPP3 CALM1 PRXL2A RACK1 LIPE RPL37 MGST3 KIAA1217 VSIR ANKRD29 CLIC4 ROBO4 RPL3 MEOX2 SPTBN1 TIE1 ID1 UACA DOCK9 FERMT2 EGFL7 LAP3 CXCL14 TSPAN13 ECRG4 DCN TMEM204 CRABP2 TINAGL1 SNAI1 SPARCL1 MT-CO1 MT-CO2 EEF2 MSN ADGRL4 RPS14 SLC39A6 MEF2C BCAP29 SRGN CAV1 SOX17 ACTR2 S100A4 ECSCR MMRN2 TIMP4 VAMP5 RPS4X CRIP2 PSMB9 CLEC14A TMEM176A ITGA1 ID2 CAVIN2 RPS21 WNK1 CAPN2 RPL13A GNAI2 RPL37A APOE RPS19 PSMA7 PPDPF RPL41 RPL5 PPARG UTRN RPS8 EHD2 PHACTR2 PSMB8 PECAM1 ARHGAP29 CHPT1 AQP1 ARPC2 GSTM3 SLPI RNASE1 CAMK2N1 CDH5 TMED3 CDC37 CLU CD300LG ITGA6 ACTN4 ADRB2 IGFBP2 NOSTRIN CYYR1 CAVIN1 GMFG S100A6 RPL14 ESAM LXN NRP1 BTNL9 SCGB3A1 CAT GIMAP4 COL1A1 APOD HLA-DRA YWHAB SELENOM SH3GLB1 OSBPL1A RSU1 TAGLN TM4SF18 FABP4 EMCN HLA-C COX7A1 CARD8 RPS18 S1PR1 CAV2 EEF1B2 RPL39 PDE2A RHOC TFPI2 MTUS1 CRYAB IFI44L ARL6IP5 RND3 RPLP0 RPL12 ABLIM3 RPL7A NOTCH4 RPLP1 RASAL2 LPAR6 RPL18A TGFBR2 RPL6 PTPRB HLA-DPA1 TMEM88 NPDC1 RGS10 RPS5 LSM6 HLA-B MYL12A NNMT CCND3 RIMKLB RFLNB RAC1 PERP CARHSP1 MGST1 RHOBTB3 RPL18 DNAJA1 PLEKHG1 NHERF2 DUSP6

Column: mmc3.xlsx-cluster_N6_marker_genes-Unnamed_0
Genes (88): KRT18 PSMB8 CCDC85B DPYSL2 ID2 RAMP2 B2M FXYD5 XBP1 TM4SF18 ISG15 BST2 CD74 COX7A1 SLC39A6 TINAGL1 IGFBP5 GNG11 ADAMTS1 CAPG RGS16 FABP4 C2CD4B ARHGAP29 ID1 IGFBP2 ITGA1 CRABP2 COL4A2 CXCL2 NHERF2 TSHZ2 STEAP4 AP1S2 IFITM2 DNAJA1 PRXL2A CLDN5 FAM241A OAT PPFIBP1 CRYAB RNASE1 FKBP1A CALM1 SFRP1 FABP5 MGST1 TMED3 NRP1 ID3 LTF MYL12A CD320 TJP1 CAVIN2 CA4 ITGB1 YWHAB TFF3 VAMP5 LAP3 SNAI1 CDKN1A MYO1B SEC14L1 CAPN2 SLC2A3 DCN MGP DSTN LMCD1 HLA-E MGST2 HLA-DPA1 CAV1 S100A6 SCGB3A1 SPARCL1 PSMB9 CCL2 ETS2 RGCC APOD GMFG EPS8 HLA-DMA CXCL14

Column: mmc3.xlsx-cluster_N7_marker_genes-Unnamed_0
Genes (119): TSPAN13 FKBP1A CRABP2 CLEC14A CXCL14 ADGRL4 CD44 HLA-A IFITM3 HNMT IFITM2 TIMP1 B2M ESAM PALMD CAV1 SPARCL1 AQP7 DCN EGFL7 CRYBG3 CFD HLA-DPA1 NRN1 TMEM255B TGFBR2 CDH5 ETS2 S100A6 IFI27 GNAI2 MLEC GPIHBP1 SOCS2 ANKRD29 APOD LIFR DHRS3 HLA-DPB1 LAP3 CAVIN1 LMCD1 MFGE8 TJP1 CHPT1 TXNIP SFRP1 FLT1 EMCN HLA-C XBP1 RAMP2 NOTCH4 HES4 MGST1 ETS1 BST2 NHERF2 CRYAB CD320 FXYD5 ADGRF5 HSD17B11 MGLL CAVIN2 RHOC CALCRL KANK3 TNMD TM4SF18 OSBPL1A COL1A1 GNG11 CDC37 SRGN HLA-DRA SPTBN1 ACTR2 CAV2 CTSH SOX17 ID1 TMEM204 VWF VSIR SEC14L1 HLA-DMA A2M CLDN5 SCGB3A1 CD74 DSTN HLA-B RPL14 RBP7 RDX DUSP6 TMSB4X EPAS1 CCDC85B PHLDA2 ENG SLC39A6 CD36 MGP HECW2 HLA-DRB1 GSTM3 EFHD1 HLA-E CRIP2 BTNL9 MGST2 RNASE1 PPDPF ICAM2 PLPP1 NPDC1 NRP1

Column: mmc3.xlsx-cluster_N8_marker_genes-Unnamed_0
Genes (154): KRT8 TRPS1 TPM2 EFHD1 KRT18 TCEAL4 FSTL1 SH3BGRL VAMP8 SYTL2 AGR2 GPX3 MUC1 ALCAM NFIB CAV1 TECR IFI27 HNMT ACADSB FXYD1 VIM CAVIN1 CHPT1 CAMK2N1 MT1E PHLDA1 NINJ1 SCGB3A1 PERP CAV2 IGFBP5 STC2 CEP15 TPD52 SPINT2 RBM47 CALD1 TCEAL1 COL6A2 HLA-E VAV3 LMO4 DSP ETS2 DSTN RARRES2 AZGP1 LHFPL6 DCXR BIK SGK1 CMTM6 IGFBP7 ID1 TIMP3 MLPH ATP1B1 GATA3 TCEAL3 SPDEF SPARCL1 CXCL12 PRLR APOE SLC39A6 ITPR1 PLAT GSN BCAM SFRP1 CCDC80 TMBIM6 PPDPF CIB1 SMS LY6E GPR160 MYB KLF6 ASAH1 CCN2 DCN TAGLN RGCC GMNN FABP5 MIF MAL2 FBP1 REEP5 MYO6 MORF4L2 TGFBR2 ITM2A N4BP2L2 AK5 TUBA1A ZG16B MGST1 RAB27B IFI16 SKP1 S100A4 TCF4 GALNT6 PLAC9 TIMP2 LGALS1 PTP4A2 WFDC2 CXCL14 VAMP5 ATP6V0E1 ELAPOR1 NR4A1 CA12 H2AJ HMGN1 APOD MAGED2 GNG11 PRDX2 TBX3 TSHZ2 NCOA7 AFF3 CAPG PEBP1 NFKBIA FTO PRDX3 ANKRD30A ERBB2 FOXA1 IRX3 TSTD1 REEP6 ANXA1 CRYAB LYPD6B HACD3 TMEM59 SLC38A1 COL1A1 SPRY1 SELENOM CCN1 MFGE8 XBP1 SPARC NTN4 MYL9 AGR3

Column: mmc3.xlsx-cluster_N9_marker_genes-Unnamed_0
Genes (843): TPM1 PEBP1 COL6A2 KLF4 MTUS1 GNG11 NDUFC2 NAP1L1 UQCRH DDIT3 IFITM2 KDM6B DNAJB1 ANXA5 RAB2A NR4A2 CLTA ECH1 MYL12A GUK1 DYNC1LI2 RPS18 SNCG TCEAL4 HLA-DRA PMP22 FHL1 SDCBP PDLIM1 RPS27 CXCL12 COL15A1 CTSF RPS3A ANXA2 RPL35 CD63 RPS3 KLF6 IFI6 EEF1B2 TFF3 BTF3 PIGR MBNL2 CALD1 WASF2 EEF2 VEGFB CD81 IFI27 YPEL5 RPL34 DUSP2 NICOL1 ARPC1B FIS1 ZBTB20 CHMP1B HCST BIRC3 REEP5 HNRNPA1 PLAC9 ID1 KIF5B RPL36A DDAH2 SNAI1 EPAS1 COMMD6 CLDN4 ARPC5 CD46 PTPRA WSB1 SOCS3 RPL29 PPP2R5C HBEGF ITGA6 TUBA1B ARF1 B2M PLSCR1 LIMCH1 PTTG1IP HYAL2 S100A10 CRIP2 TOMM7 XBP1 CCN2 HTRA1 TMEM50B PRDX2 PRMT1 TGFB1 ANXA4 PLAT PPIC ERH AREG CDKN1C RPLP0 SYCE1L VWF SERPING1 RPL27 SF3B1 NR2F2 PRKAR1A TSPAN15 YWHAH SYNE2 CYYR1 TCF4 DNAJC10 EGFL7 RPS27A SRP14 RHOA PARK7 MDK GSTM3 HM13 FKBP2 EPS8 ARPC1A ZNF331 TMCO1 COL18A1 SCAND1 DCTN3 UTRN RPS17 MARCKS UBL5 AZGP1 BNIP3L DLC1 DAD1 LIF NTAN1 RBX1 HSPA1A PCMTD1 H2AJ CAPZA2 IFI27L2 RPS4X IFITM1 PSMB6 RPL26 PHACTR2 RASGEF1B CTNNB1 HLA-E RPL11 COL3A1 RPL21 RCN1 TNFSF10 VSIR KDELR2 RAMP2 NOP53 CRIM1 TBX3 VPS28 RPL18A NDFIP1 VAMP5 RPL3 HEBP1 PLIN2 MYO1B CDC42 EIF3L SELENOM SRGN LTBP3 SEC62 RPS7 SRP9 LAPTM4A MGLL PPP1R14A RPL8 ITGB1BP1 CFD ATP5PD PLPP3 GYPC GPX3 LGALS1 HSPB1 TMED9 ARHGAP18 PRMT9 CCDC80 GSTO1 RRAS MT-ND5 RPL32 NKTR H4C3 TPM4 GLUL KLF9 C11orf58 RGS2 RAB34 NR4A1 ARL4C SERPINB6 ADD3 RNF13 ATRX RHOBTB3 ARLN CAT RNF115 RBPMS MXRA7 GNG12 UBB TACC1 RAB11A PALLD SERPINF1 CCDC50 UACA RPL6 RPS21 CRABP1 MEF2A IGFBP4 GTF2B RACK1 PTPRC SOCS2 TSHZ2 SMAD5 CNN3 NFIC GADD45B CALM1 SOD1 RPL10A EEF1A1 TM4SF18 HACD3 MYL9 C1orf21 BCAM RNASE1 IFI16 KIAA1217 TRIOBP NUPR1 STK17B MT1G TMEM109 RARRES2 CST3 TMEM230 STOM RPS13 NCALD ESD ANKRD37 LTF RBP7 CD9 GNG5 SPRY1 HLA-DMA SH3BP5 CXCL2 TNFAIP3 ARL1 RPS15A OCIAD1 RPL19 PHLDA1 RPL4 SORBS3 ADIRF CSRNP1 RPS19 RPL37A CKS2 PCYOX1 RPS6 UBE2S VPS29 PSMB9 RAB13 ATP6AP2 SLC40A1 NDUFAF3 RTF2 UBC ADAMTS1 FXYD3 FEZ2 PGRMC2 PRDX4 CTSH SORBS2 NDUFAB1 AHNAK DHRS3 RPLP1 PHLDA2 COTL1 TMEM59 SOD3 LGALS3BP FABP4 TECR PMAIP1 TMEM176A TMEM176B CLIC1 NFKBIA RPL41 MAGED2 SCARB2 CAPNS1 FAM241A BDH2 DAB2 CTSZ DCN PTMS RPL38 PLAAT3 CSRP1 MUCL1 MYO1C CEBPD A2M NBL1 ADH5 HCFC1R1 MAPK3 PRXL2A REL MYL6 RPS28 HSPA1B PHLDA3 SERINC3 RPL15 NDUFV2 NUDC POLE4 TSPYL2 HSPG2 UQCR11 RPL13A PSMB2 TNFRSF1A GABARAPL2 SKP1 ARID5B CCPG1 BAG1 CHURC1 CHMP5 SH3BGRL NHERF2 SEC11A ITGB1 EID1 LMCD1 CAV1 PLD3 PDE4B PPFIBP1 EIF4A3 ATP6V0E1 MTCH1 TCIM RRBP1 TGFBR3 TAGLN RPL23 PSMA4 ISG20 RHOC TIMP2 RASD1 SDF4 CTSD EGR1 IER2 CAV2 CPE IFNAR1 MT1E S100A11 SWAP70 ILK MGP SLC25A6 ASAH1 SH3GLB1 BMPR2 RPL14 IER3 C11orf96 COL4A2 RPS16 ZC3H12A ADAM15 UBE2L6 SELENBP1 SEC14L1 BRI3 SPARC H2AC25 EIF1B CD52 CD34 SLC39A6 PSMD8 MEF2C ADM ENY2 DHRS7 SLC39A1 RBIS UXT COL4A1 RHOB ESAM RPL35A PIP MT-CO3 VAMP2 YIPF3 TCEAL9 COX7A1 OS9 CAVIN1 TJP1 CTSL JPT1 AQP1 FKBP9 RUNX3 APLP2 PLCG2 TMSB10 SMIM7 IGFBP7 EIF3E FTL FGFR1 RND3 LPAR6 SLC12A2 ARL5B RPL27A PALMD RPS10 PODXL ABLIM1 N4BP2L2 NDUFB10 IGFBP5 NPDC1 CD320 RPS14 NR4A3 MYL12B CREM ISCU PHF3 CALML5 UBXN4 CD99 MOB2 FXYD1 SNORC RABAC1 FUNDC2 FERMT2 LIMA1 TGFBR2 CLDN3 CHMP2A RTN4 LEPROT ODC1 IFITM3 RPS29 ATP5MG SCP2 MUC1 HES1 GINM1 CKB MGAT1 CLDN5 HLA-DPA1 NECTIN2 BTG1 TNF NME3 CD74 MYC HLA-C NDUFA12 PRSS23 EMC7 TSPAN13 ROPN1 LMAN1 SGK1 COL6A1 GSN DYNLRB1 CALCOCO2 FASN TSPAN6 KRTCAP2 RGS10 MOCS2 DDOST MGST3 RPS25 S100A16 DST RNH1 CD36 SEM1 RPL13 FLOT1 SPARCL1 ACTR10 OSBPL1A NPM1 HSP90B1 SAP18 STC2 SELENOK ECHS1 TMOD3 RCAN1 KRT15 TMEM98 PSAP NDUFS6 SCPEP1 PKIG BST2 MYDGF CYBRD1 CALR HMGB1 RPL9 LGALS3 RPS8 CLU SELENOW HYI GNAI2 PSMB1 SRSF2 NPM3 VIM TNFSF12 TRAM1 RPL10 FKBP1A LAMB2 POMP RPS11 CAST LRPAP1 COX6C IL32 ATRAID HNRNPA2B1 CARHSP1 AP3S1 PDK4 LY6E CTTN CTSB H1-10 RPS26 STK4 TSC22D3 PEA15 CRTAP CTNNBIP1 MORF4L1 ATP5MC2 AP2M1 GNAS APOE S100A4 MT-ND4L CDC37 NNMT IGFBP2 ATP5PF KPNA2 SUMO1 EPHX1 UBA52 ALDH2 SAT1 HLA-A COPS6 KDELR1 GRN COX7C HEXIM1 PPIB RBP1 MT-ATP8 CXCR4 RPL18 PTK2 SPTBN1 GABRP SNX3 RPL39 PRDX1 NUCKS1 LIFR TMBIM4 TUBB4B ACADVL ETS1 HLA-DPB1 PTGES3 VWA1 PGRMC1 HINT1 PLIN3 RRAGA FADS3 HSBP1 ASPH DPYSL2 CD83 ANXA7 BLVRB CXCL3 EEF1D SFRP1 RPL17 TCEAL8 PDLIM2 PSMB3 CAVIN3 GSDMD NRP1 TINAGL1 SERPINH1 RPS12 SAA1 INTS6 CCL5 CAPN2 FLNA ENG CCDC85B GTF2H5 LAP3 GAS6 TAGLN2 SNRPD2 SP100 FDPS CLIC4 CYB5A STK17A TMEM50A RPL23A DYNC1I2 BCAP29 MRPL17 MGMT RPSA TSPAN3 RPL12 BCAP31 TUBA1A CD151 CZIB HADHB TSTD1 PABPC1 RNF130 LAMP1 RPL7 ARL2 TIMP1 UGP2 SERINC1 QKI SSPN FKBP8 SUMO2 PDIA3 KIT FAM3C PSMC3 RPS20 TMSB4X TENT5C ARHGAP29 MT-CO2 CIRSR TIMP3 PLPP1 SMIM14 S100A6 FCGRT SPCS2 SMIM22 NUCB1 TMEM14C SLC44A1 TSC22D1 S100A1 ECE1 KLF2 RPS9 JUNB IMPDH2 SNX6 CAPZB PICALM CYB5R3 RAB5C NDUFC1 RGCC S100A13 NR3C1 ROCK2 ZNHIT1 ZFYVE21 RPS5 EVA1B MT2A IL6ST ECRG4 TPM2 SELENOP ANXA6 MAP1LC3A FOS BSG SSBP1 COPRS APOD FSTL1 LHFPL6 PTPN12 RAC1 RPS23 TSPAN4 ANXA3 RPS15 SDHD RPLP2 PRCP TMEM258 PLS3 FBL MAFB SYPL1 NFIA PRDX5 MAP4 PPP1R1B YWHAB FABP5 PSMA3 ID3 PIK3R3 NUCB2 HMGA1 SELENOF MT-ND3 RPL36 RPS27L ANXA11 PECAM1 ANKRD30A PTRHD1 COL1A2 SRI NPC2 IFNGR1 GSTP1 CYSTM1 EZR DSTN LUM PDIA6 EMCN EMP2 BEX4 RPL28 EVL ITM2B RDX RPS2 VAT1 PJA2 GPX4 HLA-DRB1 COX4I1 ANGPTL4 RSU1 CHD9 NDUFB4 MLEC TXNIP NDUFB8 CLTB CD59 PNRC1 RPL37 FAU RPL31 TUBA4A TMBIM6 WFDC2 MGST2 JUN ITM2A YBX3
